Paper: PMC12391803
Source: Rummagene, which extracts columns of genes from supplementary tables. Genes are given as human symbols even where the study used another organism, and not in the table's order.

Column: mmc2.docx-2-GO_Biological_process_Intracellular_cholesterol_transport
Genes (63): ACSS2, PLA1A, PLCXD1, ERLIN2, PIK3C2A, HSD3B1, MTTP, NUS1, TTPA, STARD4, AKR1B1, PIK3CB, PLPP5, GPX5, FADS2, PLA2G4C, PC, FA2H, LBR, MOGAT3, LIPA, TPP1, CERS2, HPGD, LSS, NCEH1, ABCG1, PLCXD3, MTMR3, ATG2B, GPAM, OSBP, PAFAH1B2, B4GALT5, GALC, AKR1B15, SYNJ1, INSIG2, AGK, ABHD4, AKR1C2, PRXL2B, SACM1L, CYP1A1, ABCA1, AGPS, ABHD16A, LRAT, B3GNT5, CYP4F12, PTPMT1, CYP3A5, PLPP1, AKR1B10, RETSAT, LCLAT1, PLCXD2, GRAMD1C, CYP7B1, UGT8, OSBPL2, UGT2B10, FUCA1
